Paper: PMC9273009
Source: Rummagene, which extracts columns of genes from supplementary tables. Genes are given as human symbols even where the study used another organism, and not in the table's order.

Column: Table_2.docx-0-Ranking_methods_in_the_CytoHubba_plugin
Caption: were sequentially applied. The top 100 genes obtained using each method are listed in **Supplementary Table S2**  Click here for additional data file
Genes (100): ACTL6A, AK3, AKAP1, AKAP3, AKT1, AOX1, AR, AURKA, BDNF, BIRC5, BRCA1, CACNB2, CCNA1, CCNA2, CCNB1, CCNB2, CD28, CD36, CDC20, CDC6, CETN3, CFTR, CHEK1, DCN, DNMT1, DR1, DYNC1LI1, ECT2, EGFR, EIF4E, ERBB4, GFPT1, GMNN, GNAQ, GNG2, GOSR2, GSK3B, GTF2F1, HK1, HMGB1, HNMT, HSD17B6, HSPA1L, HSPA2, IDE, IFIT1, IGF1, IL13, IL18, IL5, ITGA6, ITPR1, KPNA2, LGALS3, LMNB1, LYN, MAOB, MAPK8, MCL1, NFYA, NMI, NT5E, NUP155, NUP214, NUP88, NUP98, OIP5, PCNA, PFKP, PIAS2, PIK3R1, PMP22, POLR2D, PPP1CC, PRKAR2A, PRKCA, PRKCZ, PSMB8, PTPRC, RHOC, ROCK1, RPGR, RUVBL2, SMARCA4, SMC2, STAT5B, STIP1, TBP, TERT, TGFBR1, TOP2A, TRAF3, TYMS, UBE2C, USP7, VDAC1, WDR5, XBP1, YWHAB, YWHAH

Column: Table_2.docx-0-Ranking_methods_in_the_CytoHubba_plugin_1
Caption: were sequentially applied. The top 100 genes obtained using each method are listed in **Supplementary Table S2**  Click here for additional data file
Genes (100): AK3, AKAP1, AKAP3, AKT1, AOX1, AR, AURKA, BIRC5, BRCA1, BUB1, CAPZB, CBL, CCNA1, CCNA2, CCNB1, CD36, CENPN, CETN3, CFTR, CHEK1, DCN, DNMT1, DR1, DYNC1LI1, EGFR, EIF4E, ERBB4, GFPT1, GMNN, GNAQ, GNG2, GOSR2, GSK3B, GTF2F1, HK1, HLA-DPA1, HMGB1, HNMT, HSD17B6, HSPA4L, IDE, IFI35, IFIT1, IL13, IL5, ITGA6, ITGB3BP, ITPR1, KPNA2, LGALS3, LMNB1, LYN, MAF, MAOB, MAPK8, MAPT, MCL1, MCM7, NFYA, NMI, NUP88, NUP98, NUSAP1, OIP5, PARD6A, PCNA, PDE3B, PFKP, PIAS2, PIK3R1, POLR2D, PRKAR2A, PRKCA, PRKCZ, PSMB8, PTP4A1, PTPRC, RAD51, RHOC, ROCK1, RPGR, RUVBL2, SMARCA4, SMC2, STAT4, STAT5B, STIP1, TBP, TERT, TGFBR1, TOP2A, TYMS, UBE2C, UBE2S, USP7, VDAC1, WDR5, XBP1, YWHAB, YWHAH

Column: Table_2.docx-0-Ranking_methods_in_the_CytoHubba_plugin_2
Caption: were sequentially applied. The top 100 genes obtained using each method are listed in **Supplementary Table S2**  Click here for additional data file
Genes (100): AKT1, ANLN, AR, ASPM, AURKA, BIRC5, BLM, BRCA1, BUB1, CBL, CCNA1, CCNA2, CCNB1, CCNB2, CCNB3, CCNE1, CCNE2, CDC20, CDC25A, CDC25C, CDC6, CDCA3, CENPE, CENPF, CEP55, CHEK1, CKAP2, CKS2, ECT2, EDNRA, EGF, EGFR, EIF4E, ERBB4, ESPL1, FOXM1, FZR1, GMNN, GNG2, GSK3B, HMMR, IGF1, IL5, IL5RA, ITGA6, ITPR1, KIF11, KIF15, KIF23, KIF2C, KPNA2, LMNB1, LYN, MAPK8, MCL1, MCM4, MCM7, MST1R, NCF4, NEK2, NMI, NUP155, NUP214, NUP88, NUP98, NUSAP1, OIP5, PBK, PCNA, PIK3R1, PKMYT1, POLH, PPP1CC, PPP2R5E, PRC1, PRKAR2A, PRKCA, PRKCZ, PTTG1, RAC2, RACGAP1, RAD51, RAD51AP1, RRAGD, SMARCA4, SMC2, SPAG5, STAG2, STAT5B, TACC3, TEP1, TERT, TOP2A, TTK, TYMS, UBE2C, UBE2S, WEE1, YWHAB, YWHAH

Column: Table_2.docx-0-Ranking_methods_in_the_CytoHubba_plugin_3
Caption: were sequentially applied. The top 100 genes obtained using each method are listed in **Supplementary Table S2**  Click here for additional data file
Genes (100): ACTL6A, AKT1, ANLN, AR, ASPM, AURKA, BIRC5, BLM, BRCA1, BUB1, CBL, CCNA1, CCNA2, CCNB1, CCNB2, CCNB3, CCNE1, CDC20, CDC25A, CDC25C, CDC6, CDCA3, CENPE, CENPF, CEP55, CFTR, CHEK1, CKAP2, CKS2, DCN, DNAJB1, ECT2, EGF, EGFR, EIF4E, ESPL1, FOXM1, FZR1, GMNN, GNAQ, GSK3B, HMMR, HSD17B6, HSPA1L, IFIT1, IGF1, IL13, IL18, ITGA6, KIF11, KIF15, KIF18A, KIF23, KIF2C, KPNA2, LMNB1, LYN, MAPK8, MCM4, MCM7, NEK2, NUP155, NUP214, NUP88, NUP98, NUSAP1, OIP5, PBK, PCNA, PIK3R1, PRC1, PRKCA, PRKCZ, PSMA8, PSMB8, PSMB9, PSMD6, PSME1, PSME4, PTTG1, RAC2, RACGAP1, RAD51, RHOC, SMC2, SPAG5, STAT5B, STIP1, TACC3, TBP, TOP2A, TTK, TYMS, UBE2C, UBE2S, VDAC1, WEE1, XBP1, YWHAB, YWHAH

Column: Table_2.docx-0-Ranking_methods_in_the_CytoHubba_plugin_4; Table_2.docx-0-Ranking_methods_in_the_CytoHubba_plugin_8
Caption: were sequentially applied. The top 100 genes obtained using each method are listed in **Supplementary Table S2**  Click here for additional data file
Genes (100): AKR1C3, AKR1D1, ANLN, ARHGAP11A, ASF1B, ASPM, AURKA, BIRC5, BRIP1, BST2, BUB1, CCNA2, CCNB1, CCNB2, CCNB3, CCNE1, CCNE2, CDC20, CDC25A, CDC25C, CDCA3, CENPE, CENPF, CENPH, CENPK, CEP55, CFTR, CKAP2, CKS2, COL11A1, COL11A2, CYP19A1, DBF4, DDX4, ECT2, EIF4E, ESPL1, FANCD2, FKBP6, FOXM1, FZR1, GMNN, GTF2F1, HMMR, HSD17B3, HSD17B6, HSD3B2, HSPA14, HSPA2, HSPA4L, IFI27, IFI35, IFIT1, IFITM3, IPO8, ITGB3BP, KIF11, KIF15, KIF18A, KIF23, KIF2C, KPNA2, MAEL, MCM4, MCM7, MCM8, MOV10L1, NEK2, NEK7, NMI, NUSAP1, OIP5, PBK, PIWIL2, PKMYT1, PLK4, POLH, PRC1, PSMA8, PSMB8, PSMB9, PSMD6, PSME1, PSME4, PSMF1, PTTG1, RACGAP1, RNASEL, SHCBP1, SMC2, SP100, SPAG5, SYMPK, TACC3, TOP2A, TROAP, TTK, TYMS, UBE2C, WEE1

Column: Table_2.docx-0-Ranking_methods_in_the_CytoHubba_plugin_5
Caption: were sequentially applied. The top 100 genes obtained using each method are listed in **Supplementary Table S2**  Click here for additional data file
Genes (100): ACTL6A, ACTR5, AKT1, ANP32E, AR, ARHGAP11A, ARHGDIB, ASF1B, ASPM, AURKA, BIRC5, BRCA1, BUB1, CCNA1, CCNA2, CCNB1, CCNB2, CCNE1, CDC20, CDC25C, CDC6, CDCA3, CENPE, CENPF, CEP55, CHEK1, CKAP2, CKS2, CUL4B, CYBB, DR1, ECT2, EDNRA, EGF, EGFR, ERBB4, ESPL1, FOXM1, FZR1, GRB14, GSK3B, GTF2A2, GTF2F1, ITGA6, ITPR1, KIF11, KIF15, KIF23, KIF2C, LMNB1, MCL1, MCM4, MCM7, MKRN1, MORF4L2, MST1R, NCF4, NEK2, NFYA, NMI, NOS3, NRIP1, NUSAP1, OIP5, PARVA, PBK, PCNA, PDE3B, PFKP, PIK3R1, PLEKHF2, PLK4, POLR2D, PPP2R5E, PRC1, PRKCA, PRKCZ, PTTG1, RAC2, RACGAP1, RBP1, RRAGD, RUVBL2, SMARCA4, SOD2, SPAG5, TACC3, TAF5, TBP, TBPL1, TCL1A, TEP1, TERT, TOP2A, TTK, TYMS, UBE2C, YEATS4, YWHAB, YWHAH

Column: Table_2.docx-0-Ranking_methods_in_the_CytoHubba_plugin_6
Caption: were sequentially applied. The top 100 genes obtained using each method are listed in **Supplementary Table S2**  Click here for additional data file
Genes (100): AKT1, ANLN, AR, ARHGAP11A, ASF1B, ASPM, AURKA, BIRC5, BLM, BRCA1, BUB1, CBL, CCNA1, CCNA2, CCNB1, CCNB2, CCNB3, CCNE1, CCNE2, CDC20, CDC25A, CDC25C, CDC6, CDCA3, CENPE, CENPF, CEP55, CFTR, CHEK1, CKAP2, CKS2, ECT2, EGF, EGFR, EIF4E, ERBB4, ESPL1, FOXM1, FZR1, GMNN, GSK3B, HMMR, HSPA1L, HSPA2, HSPA4L, IGF1, ITGA6, KIF11, KIF15, KIF18A, KIF23, KIF2C, KPNA2, LYN, MAPK8, MCM4, MCM7, MCM8, NEK2, NMI, NUP155, NUP214, NUP88, NUP98, NUSAP1, OIP5, PBK, PCNA, PIK3R1, PKMYT1, PLK4, POLH, PPP2R5E, PRC1, PRKCA, PRKCZ, PSMA8, PSMB8, PSMB9, PSMD6, PSME1, PSME4, PSMF1, PTTG1, RACGAP1, RAD51, SMC2, SPAG5, STAT5B, TACC3, TERT, TOP2A, TTK, TYMS, UBE2C, UBE2S, UBE2T, WEE1, YWHAB, YWHAH

Column: Table_2.docx-0-Ranking_methods_in_the_CytoHubba_plugin_7
Caption: were sequentially applied. The top 100 genes obtained using each method are listed in **Supplementary Table S2**  Click here for additional data file
Genes (101): AKR1C3, AKR1D1, AKT1, ANLN, ARHGAP11A, ASF1B, ASPM, AURKA, BIRC5, BLM, BRCA1, BRIP1, BST2, BUB1, CBL, CCNA1, CCNA2, CCNB1, CCNB2, CCNB3, CCNE1, CCNE2, CDC20, CDC25A, CDC25C, CDC6, CDCA3, CENPE, CENPF, CEP55, CFTR, CHEK1, CKAP2, CKS2, CYP19A1, ECT2, EGF, EGFR, EIF4E, ESPL1, FANCD2, FOXM1, FZR1, GMNN, HMMR, HSD3B2, IFI27, IFI35, IFIT1, IFITM3, KIF11, KIF15, KIF18A, KIF23, KIF2C, KPNA2, LYN, MCC, MCM4, MCM7, MCM8, NEK2, NMI, NUP155, NUP214, NUP88, NUP98, NUSAP1, OIP5, PBK, PCNA, PIK3R1, PKMYT1, PLK4, POLH, PRC1, PRKCA, PSMA8, PSMB8, PSMB9, PSMD6, PSME1, PSME4, PSMF1, PTTG1, RACGAP1, RAD51, RNASEL, SMC2, SPAG5, STAT5B, TACC3, TOP2A, TROAP, TTK, TYMS, UBE2C, UBE2S, WEE1, YWHAB, YWHAH

Column: Table_2.docx-0-Ranking_methods_in_the_CytoHubba_plugin_9
Caption: were sequentially applied. The top 100 genes obtained using each method are listed in **Supplementary Table S2**  Click here for additional data file
Genes (100): AKT1, AR, ARHGDIB, ASPM, AURKA, BIRC5, BLM, BRCA1, BUB1, CCNA1, CCNA2, CCNB1, CCNB2, CCNB3, CCNE1, CDC20, CDC25A, CDC25C, CDC6, CDCA3, CENPE, CENPF, CEP55, CHEK1, CKS2, CSNK1G2, CYBB, ECT2, EDNRA, EGF, EGFR, EIF4E, ERBB4, ESPL1, FOXM1, FZR1, GMNN, GRB14, GSK3B, GTF2F1, HMMR, IGF1, IL5, IL5RA, ITGA6, ITPR1, KIF11, KIF15, KIF23, KIF2C, KPNA2, LMNB1, LYN, MAPK8, MAPT, MCL1, MCM4, MCM7, MST1R, NCF4, NEK2, NMI, NUP155, NUP214, NUP88, NUP98, NUSAP1, OIP5, PBK, PCNA, PFKP, PIK3R1, PKMYT1, POLR2D, PPP1CC, PPP2R5E, PPP3CC, PRC1, PRKCA, PRKCZ, PTTG1, RAC2, RACGAP1, RAD51, RRAGD, SMARCA4, SMC2, SOD2, SPAG5, STAT5B, TEP1, TERT, TOP2A, TTK, TYMS, UBE2C, UBE2S, WEE1, YWHAB, YWHAH

Column: Table_2.docx-0-Ranking_methods_in_the_CytoHubba_plugin_10
Caption: were sequentially applied. The top 100 genes obtained using each method are listed in **Supplementary Table S2**  Click here for additional data file
Genes (100): ACOX3, ACTL6A, AKT1, AOX1, AR, ASPM, AURKA, BIRC5, BRCA1, BUB1, CCNA1, CCNA2, CCNB1, CCNB2, CCT2, CCT5, CD36, CDC20, CDC25A, CDC6, CFTR, CHEK1, DCN, DNAJB1, ECT2, EDNRA, EGFR, EIF4E, ERBB4, GFPT1, GMNN, GNAQ, GNG2, GOSR2, GSK3B, GTF2F1, HK1, HLA-DPA1, HLA-DPB1, HNMT, HSD17B6, HSPA14, HSPA1L, HSPA2, HSPA4L, IDE, IFIT1, IGF1, IL13, IL18, IL5, INPP4B, ITGA6, ITPR1, KIF11, KPNA2, LGALS3, LMNB1, LYN, MAOB, MAPK8, MCL1, MCM4, NFYA, NMI, NUP155, NUP214, NUP88, NUP98, OIP5, PCNA, PFKP, PIK3R1, POLR2D, PRKAR2A, PRKCA, PRKCZ, PSMB8, PTPRC, RAP1A, RGS5, RHOC, RRAGD, RUVBL2, SMARCA4, SMC2, STAT5B, STIP1, SYMPK, TBP, TERT, TGFBR1, TOP2A, TYMS, UBE2C, VDAC1, WDR5, XBP1, YWHAB, YWHAH

Column: Table_4.docx-0-Protein_kinase
Caption: CDK1, MAPK14, CDK4, CDC2, CK2ALPHA, ATM, CDK2, GSK3B, MAPK1, etc. ( Figure 8C ; **Supplementary Table S4**)  Click here for additional data file
Genes (8): ATM, CDK1, CDK2, CDK4, CSNK2A1, GSK3B, MAPK1, MAPK14

Column: Table_3.docx-0-Transcription_Factor
Caption: FOXM1, NFYA, NFYB, E2F6, SIN3A, CREB1, NRF1, BRCA1, KLF4, etc. ( Figure 8B , **Supplementary Table S3**)  Click here for additional data file
Genes (10): BRCA1, CREB1, E2F4, E2F6, FOXM1, KLF4, NFYA, NFYB, NRF1, SIN3A
